Paper: PMC10008628
Gene lists read by software from the paper's tables and supplementary files (Rummagene). Names were converted to human gene symbols, whatever the organism studied; row order is not kept.

Column: 41420_2023_1392_MOESM1_ESM.docx-0-Gene
Caption: To determine whether sorafenib-induced intratumoral hypoxia may foster an immunosuppressive microenvironment, orthotopic H**C**  Supplementary Table 1
Genes (202): ACSM5, CCNB1, DCDC2, BBOX1, UPK3A, C7, MAMDC4, GLYAT, FMO3, IGF2BP1, SLC10A1, SLC22A7, SLC7A10, CFHR4, DYDC2, PDK4, BIRC5, CFHR1, SULT1B1, ADH1A, ACSM2B, ADH4, SCGN, GNAZ, ABCB4, NQO1, AZGP1, LTB, PAGE1, RECQL4, KIFC1, PLEKHB1, SELENOM, CPS1, CDC20, GREM2, ALDH6A1, GPC3, KCTD17, RAMP1, TMED3, PEG10, PCK1, SLC46A3, ASPDH, DMGDH, SLC22A1, PAFAH1B3, EEF1A2, IRF6, KIF2C, ARID3A, MFSD2A, SPINK1, VEGFB, CYP2C9, RASD1, CDT1, PYCR1, NEU4, THRSP, PGLYRP2, CES2, AURKB, MYBL2, NAT2, CYP2A7, C6, RND2, SPHK1, UBXN10, MROH2A, S100P, COX7B2, PODXL2, MSI1, FNDC5, F13B, GYS2, FABP4, TESC, SLC28A1, ALDOB, HSD11B1, AOX1, MMP9, NR1I2, UGT1A4, SERPINC1, H2AC25, INHBC, E2F1, CD24, PCSK1N, CYP4A11, G0S2, ANGPTL4, UGT2B17, GHR, CHRNA4, DUSP9, GSTA1, G6PC1, ANXA10, MDK, TMSB10, FETUB, UBD, CYP3A4, UBE2C, AQP9, GFRA1, CYP8B1, PRAME, CLDN2, BHMT, RTP3, GSTM1, ZNF385B, DEPDC1B, FGF21, CDCA5, SNORC, DAO, AKR7A3, ANO1, CFHR3, PDZK1IP1, ADH1C, AFM, CCNB2, AR, UGT2B15, CTH, HBB, TTC36, ADH1B, APOA5, EPCAM, LRRC1, SHMT1, SLC27A5, GSTA2, PLG, CYP17A1, CYP4F11, HSD17B6, ACSM2A, XDH, CDCA7, SPATC1L, GLYATL1, DKK1, AFP, SULT2A1, SLC1A1, FOS, BEX2, GPD1, TM6SF2, HPD, LUM, CYP2C8, DPYS, CYP1A2, CYP2A6, ZIC2, MOGAT2, CFHR5, IGF2BP2, CENPM, ANXA13, TRIM71, FGG, C4BPA, SLC22A31, SPP1, SLC51A, ETNPPL, CLRN3, BAAT, SLC39A4, UGT2B10, PON1, IGFALS, DCN, C8A, TRNP1, ACADL, PTTG1, HAO2, SRD5A2, CYP4F2, AP1M2, HSD17B13, C8B, TAT, CLEC2L, COL5A3, SEC14L2, SDS, HAO1
